Gene lists read by software from the paper's tables and supplementary files (Rummagene). Names were converted to human gene symbols, whatever the organism studied; row order is not kept.

Genes (11): IFIH1, NLRP1, IFI16, NLRP6, OAS1, GSDMB, NOD2, DDX41, RIGI, AIM2, EIF2AK2
Column: ijms-26-04025.nxml-Table_1-Sensor

Paper: PMC12071787
